Source: Rummagene, which extracts columns of genes from supplementary tables. Genes are given as human symbols even where the study used another organism, and not in the table's order.

Genes (15): SREBF1 ACAT1 ABCA1 ABCG8 HMGCR SREBF2 LDLR ABCB11 SCARB1 NR1H4 SLC27A4 ACAT2 CYP27A1 CYP7A1 ABCG5
Column: ijbsv21p5015s1.pdf-0-Gene

Paper: PMC12374830
